Paper: PMC6863876
Gene lists read by software from the paper's tables and supplementary files (Rummagene). Names were converted to human gene symbols, whatever the organism studied; row order is not kept.

Column: 41598_2019_53604_MOESM1_ESM.xlsx-snps_no_apoe-Gene
Caption: analysis including the presence/absence of the ε4 allele as a covariate. A total of **1**  Supplementary Table 1
Genes (245): NMBR, CD33, SLC17A7, ICAM5, PLTP, SMG6, TFAM, SRD5A1, MARK4, VCAM1, KIF11, PLPP3, MS4A4A, C1S, ENTPD7, SREBF2, ABCA7, SLC39A13, USP54, TXNL4B, NGFR, MTHFR, COL4A2, NPY1R, MME, CERS2, ZPR1, ZCWPW1, COX14, PPY, GRIN2A, MTHFD1L, NARS2, JCAD, CNN2, MAP1LC3A, ANKRD29, LRP8, STH, MTR, CNNM2, NTRK2, CNTD1, HSD3B2, CLPTM1, LRP6, PICALM, GPR141, GDF1, KLC1, CLU, EPC2, MTOR, CR1, CYP11A1, NPY2R, CYP19A1, LIMA1, TNK1, DDB2, ACO1, PLXDC2, IGFBP2, SGMS1, TCN2, APOE, ATP6V0D1, FTH1, PSAP, SGPP2, GALC, SPHK2, NECTIN2, TNF, EPHA1, HSD11B1, ZKSCAN1, MAP1LC3B, ASAH1, ZYX, CERS3, THRA, SLC30A1, AKR1C3, TSPO, LRP3, LIPC, CCDC134, NEDD9, CR2, HHIPL1, GRIN2B, NGF, HSD17B7, ZSCAN26, SLC30A4, CP, IL33, IL1A, CALHM2, RMC1, SORCS1, CDH23, GRID1, CXCL8, RAPSN, SPC24, SETDB1, EML1, NPC1, TTLL12, SLC24A4, TRDMT1, PLPP1, DNMT3B, SLC30A3, GML, PTK2B, DNMT1, SLC11A2, SMPD3, LRP1, TCF7L2, UPF1, OLFM2, IL6, USP35, FTL, LZTFL1, IDE, MS4A6A, REST, CCDC190, VPS35, UBE2O, BSG, ACE, PLPP2, GAB2, UBL5, TFRC, HSD17B3, SIRT1, DMGDH, SGPP1, TMEM101, LDLRAD3, BIN1, HSD3B1, FERMT2, PPARA, UGCG, SORL1, CHRNB2, ICAM4, PPP3CB, GRN, PGBD1, SQSTM1, GLDN, CERS6, CERS4, CR1L, IL17A, MAPT, TOMM40, SGPL1, CYP17A1, LTBP2, GYS1, MTHFD1, DAPK1, NPY5R, MRPL4, PPARGC1A, SPPL2A, SLC26A4, ZBTB25, G0S2, CST3, IL10, PSME3, MICAL1, SH2D2A, TRAF6, IL1B, TREML2, NPY4R, SIRT3, TFR2, LRP2, NPY, ARHGAP45, ASAH2, TF, ICOSLG, GRIN1, PPARG, UCP3, MS4A4E, TAF6, BDNF, PCBD1, NPY4R2, GRIA2, ZC3HC1, PIN1, ZCCHC14, SMPD2, PPP3R1, LIPA, CALHM1, ICAM1, HPS3, WWC1, NTRK1, EIF3G, UCP2, KL, HFE, ABO, TNXB, KCNH6, FYCO1, CD2AP, SRD5A2, S1PR2, XRCC3, MTRR, LDLR, UBE2Z, NPC2, SPHK1, BCAM, DNMT3A, PYY, CERS5, ORC6, MEI1, CCR2, MAPRE1, IREB2, ACO2, DNMT3L, LMNA

Column: 41598_2019_Article_53604.nxml--GENE
Caption: most representative SNP per region of linkage disequilibrium, resulting in 6 independent SNPs (Table **2**)  Significant SNPs and associated lociAC103796.1-BDNFPPP3R1NGFRKLABCA7CALHM1
Genes (5): PPP3R1, CALHM1, ABCA7, NGFR, KL

Column: 41598_2019_53604_MOESM2_ESM.xlsx-Sheet2-GENE
Caption: cardiovascular disease. This resulted in the selection of an a priori candidate list of **2**  Supplementary Table 2
Genes (220): ATAT1, ENTPD7, KL, BCHE, BIN1, IGFBP2, EPHA1, CASS4, TSPO, PRMT7, AKR1C3, MIA3, SLC24A4, CCR2, CR2, SRD5A1, GAB2, KLC1, MTHFD1L, PSMC3, DNMT3L, CYP17A1, GRIA2, IL10, CLPTM1, PIN1, SQSTM1, SORL1, TFAM, CLU, APP, SPPL2A, PCSK9, NPY5R, SGPP1, SCIMP, CYP11B2, BDNF, MAPT, LRP1, VPS35, NPC1, MTHFD1, SGPL1, GRIN2A, CYP19A1, CD2AP, TFRC, SLC11A2, NGF, TOMM40, BCAP29, SLC30A1, PPARA, MTR, SPHK2, PGBD1, ADAMTS7, C1S, LIPA, UCP2, TF, CCDC134, GRIN2B, OTC, BHMT, PLPP3, FTL, HSD17B3, NDUFAF6, JCAD, IL1B, ADTRP, APOC2, BSG, SMG6, DNMT3A, DSG2, ASAH1, HSD3B2, DAPK1, MAP1LC3A, SGMS1, SORCS1, SMARCA4, UBE2Z, SLC30A3, NECTIN2, SGPP2, ZKSCAN1, TREML2, MTHFR, LMNA, IL1A, ACO1, CERS1, IREB2, REST, LRP2, DBP, TRAF6, RAPSN, HSD11B1, PLXDC2, SLC30A4, SRD5A2, CD33, PTK2B, MRAS, INPP5D, PICALM, PPARGC1A, APOC4, MICAL1, DNMT1, PLD3, UPF1, HHIPL1, EML1, IL33, GRIN1, TCF7L2, PLPP2, MS4A4A, CST3, NPY2R, MS4A4E, DNMT3B, ANKS1A, COMT, SMPD2, NGFR, NPY, LDLRAD3, NEDD9, GRN, ZCWPW1, RPL18, PHACTR1, EPC2, VCAM1, PLPP1, SMPD3, HFE, BHMT2, HSD11B2, PLTP, CYP21A2, IL6, MTRR, SPHK1, SCARB1, NTRK2, LRP8, TNF, LRP3, CERS4, LPA, CERS2, ABO, POT1, ACO2, COPE, MAP1LC3B, CNNM2, CERS3, PSAP, ABCA7, BCAM, IL17A, MS4A6A, ACP2, MTREX, SLC17A7, HSD17B7, APOE, MTOR, S1PR2, UGCG, FERMT2, THRA, PPP3R1, ACE, TFR2, CERS5, FYCO1, LRP6, TCF21, CYP11A1, GALC, PPARG, NPC2, LDLR, APOC1, CR1, CXCL8, TNK1, TRDMT1, NTRK1, CP, EXOC3L2, CERS6, MME, HSD3B1, ASAH2, ZC3HC1, MEF2C, CHRNB2, PPP3CB, PCDH11X, AP4M1, FTH1, SIRT3, SIRT1, CYP11B1, TCN2, NPY1R, BECN1, CALHM1, UCP3
